Gene lists read by software from the paper's tables and supplementary files (Rummagene). Names were converted to human gene symbols, whatever the organism studied; row order is not kept.

Genes (7): TRPM8 SPINK13 SCNN1A WFDC8 CRISP1 SCNN1G PAX2
Column: 12610_2022_Article_160.nxml--Gene
Caption: such as SCNN1A and SCNN1G, are also downregulated in patients with HIR patients (Table **4**)  Androgen-responsive epididymis-related genes. FDR; false discovery rate, RPKM; median expression values expressed in reads per kilobase per million [15, 21, 22]SCNN1ASCNN1GCRISP1WFDC8SPINK13PAX2TRPM8

Paper: PMC9210799
